Paper: PMC5075285 (part 1 of 3)
Gene lists read by software from the paper's tables and supplementary files (Rummagene). Names were converted to human gene symbols, whatever the organism studied; row order is not kept.

Column: mmc2.xlsx-S2A-Unnamed_3
Caption: we found 2,665 genes with an eQTL in at least one condition (Figure S6A; **Table S2**)  Table S2. Local, cis Regulation of Gene Expression, Related to Figures 2 and 3List of local eQTL and reQTL (A). Population-specific eQTL and reQTL (B). List of eQTL having a true cis-effect on gene expression (aseQTL) (C). List of reQTL having a true cis effect on gene expression in response to cellular stimulations (asrQTL) (D). List of genes displaying allele-specific expression events (ASE) (E). List of genes displaying allele-specific response (ASR) (F)
Genes (2164): A4GALT AAK1 ABCA6 ABCA7 ABCB5 ABCB8 ABCC3 ABCC5 ABCF1 ABCG2 ABHD11 ABHD12 ABHD17C ABHD18 ABHD4 ABHD6 ABLIM1 ABLIM3 ABRACL ABTB2 ACAD11 ACAD9 ACADM ACADS ACADVL ACAP1 ACCS ACOD1 ACP2 ACSL5 ACSS1 ACTA2 ACTMAP ACTR6 ACTR8 ACYP2 ADA ADAD2 ADAM17 ADAMDEC1 ADAMTS14 ADARB1 ADAT1 ADCK2 ADCY3 ADCY9 ADGRB1 ADGRE1 ADH5 ADK ADORA2B ADPRM ADRA2A ADRB2 ADSS2 AFDN AFG2B AFG3L2 AGA AGAP3 AGAP5 AGO2 AGPAT4 AGTRAP AHRR AIFM2 AIMP1 AK1 AK8 AKAP1 AKAP10 AKAP13 AKR1C1 AKR1C2 AKR1C3 ALDH3A2 ALDH9A1 ALG6 ALOX15B ALS2 AMD1 AMDHD2 AMIGO2 AMZ1 ANAPC13 ANGPTL6 ANKLE1 ANKLE2 ANKRD10 ANKRD42 ANO5 ANPEP ANTXR2 ANXA2 ANXA2R ANXA4 ANXA5 ANXA6 AOAH AP1S3 AP3B1 AP3M1 AP3M2 AP4E1 AP4M1 APIP APMAP APOBEC3A APOBEC3B APOC1 APOE APOL4 APPL2 APRT AQP3 ARAP2 ARB2A ARCN1 AREG ARFIP1 ARHGAP21 ARHGAP24 ARHGAP25 ARHGEF10L ARHGEF17 ARHGEF26 ARHGEF3 ARHGEF40 ARL14EP ARL15 ARL16 ARL17A ARL17B ARL4A ARL4C ARL5B ARL6IP1 ARMC10 ARNT2 ARPIN-AP3S2 ARRDC1 ARSB ARVCF AS3MT ASAP2 ASCC3 ASGR2 ASNSD1 ASPH ASPHD2 ASRGL1 ATF5 ATIC ATP1B1 ATP5IF1 ATP5MC2 ATP5MC3 ATP5MJ ATP6V0C ATP6V0D1 ATP6V0D2 ATP6V1A ATP6V1E2 ATP6V1F ATP6V1G1 ATP8B2 ATP8B4 ATP9B AXL B3GALNT2 B3GNT2 B3GNT7 B4GALT4 B4GALT5 B4GALT7 BAALC BABAM2 BAIAP2 BAIAP2L1 BAK1 BANP BARD1 BATF BAZ2B BBS10 BBS2 BBS7 BCAR3 BET1L BIN1 BKGD BLM BLOC1S2 BLTP3A BMAL2 BMF BMP1 BNIP1 BNIP5 BORCS7 BPGM BPI BRAT1 BRD3OS BRIP1 BRK1 BRPF1 BTN2A1 BTN2A2 BTN3A2 C12orf43 C19orf12 C19orf47 C1QTNF1 C1orf122 C1orf216 C22orf42 C2CD4B C3AR1 C3orf62 C4orf33 C4orf36 C4orf46 C5orf58 C6orf120 C8orf82 C9orf72 CA12 CA2 CAB39L CALM1 CALR CAMK1G CAMKK1 CANT1 CAPG CAPN15 CAPNS2 CARD19 CARD8 CARD9 CASP1 CASP3 CASP7 CASP9 CAST CAT CATSPER2 CATSPERG CBLB CBLN3 CBR1 CBR3 CBX6 CC2D1B CCDC127 CCDC134 CCDC149 CCDC157 CCDC25 CCDC47 CCDC50 CCDC57 CCDC66 CCDC69 CCDC82 CCDC9 CCDC92 CCL20 CCNA1 CCNB1IP1 CCR1 CCSAP CCT5 CCZ1 CD101 CD109 CD151 CD22 CD226 CD244 CD2AP CD300C CD300LD CD36 CD52 CD55 CD59 CD80 CD81 CD83 CD9 CDA CDC16 CDC25B CDC42BPB CDC42EP1 CDC42EP3 CDC42SE1 CDCA4 CDK10 CDK18 CDKN2AIP CDKN3 CDR2 CDS2 CDYL2 CEACAM3 CEMP1 CENPC CENPU CENPW CEP128 CEP131 CEP164 CEP170B CEP19 CEP192 CERK CERS4 CERS6 CES1 CFAP410 CFAP46 CFAP70 CFAP99 CFB CFL2 CFLAR CHAF1A CHCHD2 CHCHD7 CHD1L CHEK1 CHI3L1 CHID1 CHLSN CHMP1B CHPT1 CHRAC1 CHRNA5 CHRNB1 CHRNE CHSY1 CHTF18 CHURC1 CIAO2A CIAO3 CIB1 CIDEB CINP CISD2 CITED2 CIZ1 CLCN6 CLCN7 CLDN15 CLDN23 CLEC12A CLEC12B CLEC1B CLEC2B CLEC4D CLEC4F CLINT1 CLN8 CLP1 CMKLR1 CMTM3 CMTM7 CNDP2 CNIH4 CNN2 CNNM4 CNOT12 COA6 COBLL1 COG6 COG8 COL24A1 COL4A2 COPG2 COQ4 COQ6 CORO2A COX11 COX6C COXFA4L3 CPLX3 CPNE1 CPOX CPSF1 CPSF2 CPT1B CRADD CRAT CREB5 CREG1 CRELD1 CRELD2 CRIM1 CRISPLD2 CRYZ CSGALNACT2 CSTA CTBS CTDNEP1 CTDSPL2 CTNNAL1 CTSB CTSC CTSH CTSK CTSL CTSW CUL4A CUL7 CUL9 CWC22 CXCL16 CYB5A CYB5D2 CYB5R2 CYB5R3 CYBA CYBC1 CYBRD1 CYP19A1 CYP21A2 CYP27A1 CYP2S1 CYP4F11 CYP4F3 CYP7B1 CYTH3 D2HGDH DAP DAPK1 DARS1 DBF4B DCBLD1 DCLRE1B DCSTAMP DCTD DCTN5 DCXR DDB2 DDHD1 DDI2 DDIT4L DDO DDOST DDT DDX11 DDX18 DDX20 DDX41 DDX43 DDX54 DDX59 DDX60L DEFB1 DEGS1 DENND1B DENND2D DENND4C DENND6B DEXI DGKE DGKG DGKQ DGLUCY DHCR7 DHFR2 DHPS DHRS4 DHRS7 DHX32 DIP2A DIPK1A DLC1 DLG5 DLL1 DMAC2L DMPK DMWD DMXL1 DMXL2 DNAAF1 DNAH17 DNAJB2 DNAJC15 DNAJC24 DNAJC3 DNAJC4 DNAJC5B DNAJC6 DNAJC8 DNASE2 DNHD1 DNLZ DNMBP DNPH1 DNTTIP1 DOCK10 DOCK6 DOCK7 DOLK DOP1A DOP1B DORIP1 DOT1L DPEP2 DPP7 DPP8 DRAM2 DRC9 DSE DSP DTD2 DTNA DTNB DTX2 DTX4 DTYMK DUS2 DUSP16 DUSP18 DYNC1I2 DYNC1LI1 DYSF ECE1 ECHDC2 ECHDC3 EDEM1 EEA1 EEF1AKMT3 EEIG1 EEIG2 EGLN1 EHF EID3 EIF1B EIF2B2 EIF3M EIF4A3 EIF4EBP1 EIF4EBP2 EIF6 ELF2 ELP3 EMB EML4 ENDOD1 ENGASE ENO1 ENOSF1 ENPP2 ENPP4 ENTR1 EOGT EPHX1 EPS15 ERAP1 ERAP2 EREG ERGIC3 ERLIN2 ERO1B ERRFI1 ERV3-1 ESD ESPNL ESS2 ETFA ETV3 ETV3L ETV5 EVC EVI2A EXOC2 EXOC3 EXOSC6 EXOSC9 EXT2 EYA3 F10 F11R F13A1 FAAH FADS1 FADS2 FAM110A FAM111A FAM124A FAM20C FAM222B FAM234B FAM47E FAM89A FAN1 FANCA FARP2 FARSA FASTKD1 FASTKD4 FBXO28 FBXO31 FBXO34 FBXO39 FBXW10 FCER2 FCHO2 FCN1 FDFT1 FDX1 FEM1B FEM1C FERRY3 FGD6 FGF2 FHAD1 FHL3 FIG4 FIGNL1 FILIP1L FIRRM FKBP2 FKBP4 FKBPL FLCN FLNB FLRT2 FLT1 FLT3LG FMNL2 FMO4 FNBP1 FOLR3 FOXD4 FOXD4L1 FOXJ2 FOXRED1 FPGS FPGT FPR1 FPR2 FRA10AC1 FRG1 FRMD3 FRMD4A FRMD4B FRMD8 FRRS1 FRY FSD1L FTO FUCA1 FYB1 G0S2 GAA GADD45A GAL3ST2 GALC GALE GALNS GAREM1 GAS2L3 GATB GBP3 GCC2 GCLC GCNT2 GCNT4 GDAP1 GDPD5 GEN1 GFPT1 GGCT GGH GGPS1 GGT1 GGT5 GHITM GIGYF2 GIMAP1 GJA3 GJB2 GLB1L GLMP GLO1 GLRX GLUL GM2A GMPR GNA12 GNAQ GNG11 GNG2 GNPTAB GOLIM4 GOLM1 GOLPH3L GORAB GOT2 GP1BA GPAT4 GPATCH2L GPN3 GPR157 GPR161 GPR17 GPR180 GPR68 GPR84 GPRC5C GPX1 GPX3 GPX4 GRAMD1A GRAMD1B GRAMD2B GRAP GRB10 GRHPR GRIN3A GRPEL2 GRTP1 GSDMD GSE1 GSKIP GSTM1 GSTM2 GSTM3 GSTM4 GSTO1 GTF2A1 GTF2A2 GTF2H2 GTPBP1 GTPBP10 GUCY1A1 GYPC H1-0 H4C3 H6PD HACD1 HACD4 HACL2 HAPLN3 HAUS4 HAVCR1 HCAR2 HCST HDDC2 HDGFL2 HDGFL3 HDHD2 HEATR3 HEATR5A HEATR6 HEBP1 HEBP2 HECA HECW2 HELB HELQ HES4 HEXD HGSNAT HHLA2 HIBADH HIBCH HIGD2A HINFP HINT3 HIP1 HK2 HLA-A HLA-B HLA-C HLA-DOB HLA-DPB1 HLA-DQA1 HLA-DQA2 HLA-DQB1 HLA-DQB2 HLA-DRA HLA-DRB1 HLA-DRB5 HLA-F HM13 HMGB1 HMGXB3 HOMER2 HORMAD1 HOXB2 HPD HPN HPS3 HPSE HRH1 HS3ST3A1 HS3ST3B1 HS6ST1 HSBP1L1 HSD17B11 HSD17B12 HSD17B4 HSD17B7 HSDL1 HSF2 HSPBAP1 HTATIP2 HTD2 HTRA3 HYCC1 ICMT IDH2 IDNK IDO2 IER3 IFFO1 IFI27L2 IFI30 IFIT1B IFITM10 IFNB1 IFNGR1 IFT122 IFT27 IFT46 IFT57 IFT88 IGF1R IGFLR1 IGHMBP2 IL16 IL1RN IL36B IL36G IL36RN IL6R IL7 IL7R IMP3 IMPA1 IMPA2 INAFM1 ING2 ING5 INSIG1 INTS1 INTS10 IPCEF1 IPO5 IQCB1 IQSEC1 IRAK2 IRF2 IRF2BPL IRF4 IRF5 IRGM ISCA1 ISCU ITGA1 ITGA4 ITGA6 ITGAE ITGAM ITGB3 ITGB7 ITGB8 ITIH1 ITIH3 ITSN1 IVD IVNS1ABP JKAMP JPT2 JRK JUP KANSL1 KAT8 KCNAB3 KCNE1 KCNE3 KCNJ11 KCNK13 KCNK5 KCNN4 KCTD20 KCTD21 KCTD7 KDELR2 KDM4C KDSR KIAA0513 KIAA0930 KIF1B KIF23 KIF3B KIR2DL4 KIR3DL2 KLF5 KLF9 KLHL12 KLHL17 KLHL18 KLRD1 KMO KNSTRN KPNA2 KPNA5 KRABD5 KREMEN1 KRT10 KYAT3 L1TD1 L2HGDH L3HYPDH L3MBTL3 LAIR2 LAMA5 LAMB3 LAMC1 LAMP1 LAMP3 LBHD1 LCAT LCMT1 LDHA LDHAL6B LDLRAD3 LEPR LEPROT LEPROTL1 LGALS2 LGALS4 LHPP LIAS LIG1 LILRA1 LILRA2 LILRA4 LILRA6 LILRB1 LILRB2 LILRB3 LILRB4 LILRB5 LIMK1 LIMS2 LIN7A LIPA LIPN LITAF LLGL1 LLGL2 LMAN1 LMAN1L LMLN LMNB2 LMTK1 LMTK2 LNX1 LPAR1 LPAR2 LPIN1 LPIN2 LPL LPP LRIG1 LRMDA LRP12 LRP8 LRR1 LRRC28 LRRC37A LRRC37A2 LRRC57 LRRC75B LRRFIP2 LRRK2 LSG1 LSM2 LSM3 LSM6 LSP1 LTA4H LTBP2 LTBR LXN LY6G5C LY6G6D LY6K LY86 LY96 LYAR LYRM4 LYST LYZ LZTR1 LZTS2 MACROH2A1 MAD1L1 MAEA MAF1 MAGOHB MAIP1 MAN1B1 MAN2A1 MAN2C1 MANEA MAP1LC3B MAP1S MAP2K2 MAP2K4 MAP2K5 MAP3K1 MAP3K10 MAP3K13 MAP3K2 MAP3K20 MAP3K21 MAP3K4 MAP3K5 MAP3K7CL MAP4K5 MAPKAP1 MAPKAPK3 MAPRE2 MARCHF9 MARCO MARK3 MAS1 MASTL MATK MB21D2 MBD2 MBIP MBNL1 MBP MCM10 MCM3AP MCOLN2 MDGA1 MDH2 ME3 MED11 MED15 MED22 MED27 MEF2C MEI1 MELTF MEP1A METAP2 METTL18 METTL22 METTL23 METTL26 MFAP5 MFHAS1 MFN1 MFN2 MFSD1 MFSD11 MFSD6 MFSD6L MGAT1 MGLL MGME1 MGST1 MICAL1 MICALL2 MICB MIIP MINPP1 MKNK2 MKRN1 MKRN2 MLF2 MLH3 MLLT11 MLX MLYCD MMP1 MMP17 MMP24OS MMP7 MMP9 MMUT MN1 MOB3B MOCS2 MPEG1 MPHOSPH10 MPHOSPH6 MPHOSPH9 MPST MPV17L2 MPZL1 MRC2 MRE11 MRFAP1L1 MRI1 MRNIP MROH6 MRPL18 MRPL21 MRPL28 MRPL4 MRPL41 MRPL42 MRPL44 MRPL48 MRPL51 MRPL53 MRPL54 MRPS16 MRPS33 MRPS7 MRS2 MRTFA MS4A1 MS4A12 MS4A14 MS4A5 MS4A6A MS4A7 MSC MSR1 MTF2 MTHFD1 MTHFD2 MTHFS MTHFSD MTIF2 MTIF3 MTRF1 MUC20 MUL1 MVB12A MXRA7 MYDGF MYEOV MYH11 MYH3 MYL5 MYO15B MYO1C MYO1E MYO1G MYO5A MYOM2 MYOZ3 MZT2A N4BP3 NAA16 NAA20 NAA60 NAAA NABP1 NAGK NAGLU NAPG NAPRT NARF NAT1 NCAPD2 NCF2 NCF4 NCR3LG1 NCS1 NDST1 NDUFA12 NDUFA8 NDUFAF1 NDUFAF5 NDUFB1 NDUFB6 NDUFS5 NDUFS8 NECAP1 NECAP2 NECTIN2 NEDD1 NELFCD NEMP2 NEU4 NFAM1 NFE2L3 NFIL3 NFU1 NFXL1 NIBAN1 NID1 NINJ1 NIPAL4 NIPSNAP3A NKG7 NKX3-1 NLRC4 NLRP1 NLRP2 NMB NME4 NME7 NME8 NMNAT1 NMRAL1 NMRK1 NMT2 NOC3L NOL3 NOP10 NOP56 NOTCH3 NPHP3 NPIPB6 NPIPB7 NPIPB8 NPIPB9 NPL NPLOC4 NPM1 NPM3 NPPA NPRL3 NQO1 NQO2 NR4A3 NRBF2 NRG1 NRP1 NSA2 NSF NSL1 NSMCE2 NSUN2 NSUN4 NSUN6 NT5C3B NT5DC2 NTNG2 NTPCR NTSR1 NUCB1 NUCB2 NUDT16 NUDT2 NUP188 NUP42 NUP43 NUP50 NUP58 NUPR1 NUS1 NUTM2D NVL NXPE3 OAT OCEL1 OLR1 OMA1 OPN3 OPTN OR9A4 OSBPL11 OSBPL5 OSBPL8 OSCAR OSGIN1 OTUD1 OXLD1 OXR1 P2RX1 P2RX4 P2RY1 P2RY11 P2RY2 P4HA1 PACC1 PADI4 PAFAH1B3 PAM PANK3 PANX1 PANX2 PAPSS2 PARK7 PARP15 PARP8 PARVB PASK PAX8 PAXIP1 PBX3 PCBD2 PCCA PCGF3 PCID2 PCMTD1 PCNX4 PCOLCE2 PCSK6 PCTP PDCD1 PDCD1LG2 PDCD5 PDE4DIP PDGFA PDGFB PDGFC PDIA3 PDK1 PDSS1 PEAK3 PELI3 PER3 PEX5 PEX6 PEX7 PFAS PFKFB3 PGAP1 PGD PGGHG PGLS PGM2 PGM3 PHACTR2 PHACTR4 PHC1 PHF11 PHF20L1 PHGDH PHLDB3 PI3 PIAS2 PICK1 PIGB PIGBOS1 PIGL PIGN PIGP PIGV PIK3CB PIK3R1 PILRA PILRB PIM1 PINLYP PISD PITHD1 PITPNA PKD2L1 PKIB PLA2G4C PLA2G7 PLAAT3 PLAC8 PLB1 PLBD1 PLCB1 PLCB3 PLCL2 PLD1 PLD3 PLEC PLEKHG3 PLEKHG6 PLEKHS1 PLGLB1 PLGLB2 PLGRKT PLK2 PLPP1 PLPP3 PLPP6 PLTP PLXNA1 PLXND1 PMEPA1 PMS2 PNKD PNKP PNLDC1 PNMA1 PNP PNPLA8 POLI POLR1A POLR1H POLR2C POLR2L POLR3H POMC POMGNT2 POMZP3 POP4 POU6F1 PPA1 PPA2 PPCDC PPDPF PPIL3 PPM1K PPP1R16A PPP1R17 PPP1R3B PPP2R1A PPP2R2A PPP2R2D PPP2R3C PPP3CC PPP3R1 PPP4R4 PPT1 PRAM1 PRC1 PRCP PRDM1 PRDX2 PRDX5 PRKAG3 PRKAR1B PRKCI PRKD2 PRKD3 PRKRA PRMT2 PRMT6 PRMT7 PROCR PROK2 PROZ PRPF3 PRPF8 PRR16 PRR4 PRR5 PRRC2C PSKH1 PSMB7 PSMB9 PSMF1 PSMG4 PTEN PTGDR PTGER4 PTGR1 PTGR3 PTGS1 PTPDC1 PTPMT1 PTPRJ PTPRM PUM2 PXDC1 PYCR2 PYGB PYROXD1 PYROXD2 QDPR QPCT QSER1 RAB27A RAB29 RAB31 RAB38 RAB3IP RABIF RABL2B RAC1 RACK1 RAD51AP1 RAD51C RAI14 RALA RALGDS RAPGEF2 RAPGEF3 RAPSN RASGEF1B RBAK RBBP8 RBM11 RBM28 RBM38 RBMS2 RBP7 RBPJ RCAN3 RCBTB1 RCBTB2 RCN3 RCOR1 RCSD1 RCVRN RDH13 RDX RECQL5 REEP4 REEP5 RELL1 RESF1 REST RETN RETREG1 RETSAT REXO2 RFC1 RFLNB RFTN1 RFWD3 RGL2 RGPD8 RGS1 RGS3 RHOBTB2 RHOC RHOU RILPL2 RIMKLB RIN1 RIOK2 RIPOR3 RMC1 RNASE2 RNASEH1 RNASEH2B RNASET2 RNF122 RNF141 RNF144B RNF166 RNF2 RNPEP ROGDI RPL17-C18orf32 RPL19 RPL21 RPL22L1 RPL34 RPL8 RPL9 RPP30 RPP38 RPRD1B RPS18 RPS19BP1 RPS26 RPS6KA2 RPS9 RPTOR RPUSD3 RRM2B RRP1B RRP7A RSPH9 RSRC1 RTCA RTL6 RTP5 RUBCNL RUFY1 RUSC2 RWDD3 RYBP S100A13 S100P S1PR3 SACK1G SACM1L SAMTOR SARAF SARS2 SASH1 SCAMP1 SCARB1 SCARB2 SCFD1 SCG5 SCIN SCLY SCN1B SCO1 SCP2 SCRN1 SDC2 SDC4 SDCBP2 SDHC SDS SEC11A SEL1L3 SELENOO SEMA3C SEMA4A SEMA4D SEMA6B SEPTIN10 SERBP1 SERINC2 SERINC5 SERP1 SERPINA1 SERPINA10 SERPINA9 SERPINB1 SERPINB10 SERPINB6 SERPINB9 SERPINE1 SERPINE2 SETD3 SETD5 SETD9 SETX SF3B5 SFMBT1 SFR1 SGF29 SGMS1 SGPP1 SGSH SH3BP1 SH3BP2 SH3BP4 SH3BP5 SH3PXD2B SHFL SHMT1 SHTN1 SIDT2 SIGLEC10 SIGLEC14 SIGLEC7 SIGLEC9 SIK1 SIPA1L2 SIRAL2 SIRPA SIRPB1 SIRPB2 SKAP2 SKIC2 SKIC3 SLA SLAMF8 SLAMF9 SLC10A1 SLC11A1 SLC12A7 SLC12A8 SLC15A4 SLC16A1 SLC17A5 SLC18B1 SLC19A2 SLC1A3 SLC1A5 SLC22A16 SLC22A5 SLC25A10 SLC25A13 SLC25A16 SLC25A19 SLC25A24 SLC25A27 SLC25A29 SLC25A34 SLC25A37 SLC2A14 SLC2A3 SLC2A9 SLC30A4 SLC30A5 SLC31A2 SLC35A5 SLC35E2B SLC35E4 SLC35F5 SLC36A1 SLC37A1 SLC38A10 SLC39A10 SLC39A11 SLC39A4 SLC39A8 SLC40A1 SLC41A1 SLC41A2 SLC41A3 SLC43A1 SLC43A2 SLC44A1 SLC44A2 SLC45A4 SLC48A1 SLC49A4 SLC4A7 SLC4A8 SLC52A2 SLC5A3 SLC67A1 SLC8A1 SLC8B1 SLC9A9 SLC9D1 SLFN5 SMAD1 SMAD7 SMAP1 SMARCA2 SMARCB1 SMC6 SMCO4 SMDT1 SMG6 SMG9 SMIM3 SMIM5 SMN2 SMOX SMPD2 SMTNL1 SMYD2 SNAPC1 SNAPC3 SNAPIN SNRNP200 SNTB1 SNX11 SNX15 SNX16 SNX19 SNX22 SNX32 SORBS3 SOWAHC SP140L SPATA1 SPATA13 SPATA20 SPCS3 SPDYA SPINK1 SPMIP3 SPP1 SPR SPRED1 SPRYD4 SPSB1 SPSB2 SPTBN5 SPTLC2 SQOR SRD5A1 SRD5A3 SRGAP1 SRGAP3 SRP54 SRP72 SRRD SRSF1 SSBP3 SSTR2 ST3GAL1 ST3GAL2 ST3GAL3 ST3GAL5 ST3GAL6 ST6GALNAC2 ST6GALNAC4 ST6GALNAC6 STAG3 STAM STAMBP STAP1 STARD10 STARD3NL STBD1 STEAP4 STIMATE STK10 STK17B STOML1 STOX2 STRBP STX18 STX2 STX3 STYXL1 SUCLG2 SUCO SUMF2 SUPT20H SUSD1 SVIL SWI5 SYNE3 SYNJ2 SYNPO2 SYT1 SYTL3 TACC3 TAF1A TAF1C TAF4B TAFA2 TAGLN TALDO1 TANC2 TAP2 TAPBP TARM1 TATDN3 TAX1BP3 TBC1D12 TBC1D2 TBC1D22A TBC1D24 TBC1D30 TBC1D8 TBCA TBCD TBCEL TBKBP1 TBX19 TCAF1 TDP2 TDRD3 TDRD6 TEC TEKT1 TENT4A TEP1 TES TESK2 TFAM TFIP11 TFPI TFPI2 TGFA TGFBR1 TGIF2-RAB5IF TGM2 THAP3 THBS1 THBS3 THOC7 THUMPD3 TIA1 TIAM1 TIFAB TIGD6 TIMM10 TIMM10B TIMMDC1 TIPRL TIRAP TKFC TLCD1 TLE3 TLE5 TLK2 TLR1 TM2D3 TMBIM4 TMCC3 TMCO4 TMED8 TMEM106A TMEM116 TMEM128 TMEM140 TMEM144 TMEM14C TMEM158 TMEM161A TMEM163 TMEM170A TMEM170B TMEM176A TMEM176B TMEM18 TMEM209 TMEM217 TMEM220 TMEM221 TMEM229B TMEM263 TMEM33 TMEM35B TMEM38B TMEM41A TMEM41B TMEM44 TMEM50A TMEM51 TMEM59 TMEM70 TMEM71 TMEM80 TMEM9 TMOD1 TMT1B TMTC1 TNC TNFAIP6 TNFRSF10A TNFRSF25 TNFSF12 TNFSF8 TNNT1 TNPO2 TOMM34 TOMM40L TOMM7 TOP1MT TOP3A TOR1A TOR1AIP1 TOR1B TOR4A TP53INP1 TPCN2 TPM1 TPM4 TPMT TPP2 TPRG1L TPSAB1 TPSB2 TRAF2 TRAF4 TRAK1 TRAPPC2B TRAPPC4 TREM1 TREML4 TREX1 TRIB3 TRIM37 TRIM47 TRIM5 TRIM66 TRIP6 TRIQK TRMT10B TRMT112 TRMU TRNP1 TRNT1 TRPM2 TRPM4 TRPS1 TSC22D1 TSFM TSHZ1 TSLIG1 TSNARE1 TSPAN14 TSPAN33 TSPYL5 TSSK4 TSTD1 TTC12 TTC19 TTC21B TTC31 TTC32 TTC38 TTC39B TTC4 TTC7B TTC9C TTF2 TTI2 TTLL12 TTLL4 TTYH2 TUBA1A TUBB2A TUBB2B TUBE1 TUBGCP6 TUFM TULP2 TVP23C TXK TXNDC2 TXNDC5 TXNL4B TYW2 TYW5 U2AF1L4 UAP1L1 UBA2 UBA6 UBA7 UBASH3B UBE2D3 UBE2E2 UBE2F UBE2O UBE3B UBFD1 UBQLN4 UBTD2 UBXN6 UCP2 UEVLD UFSP2 UGGT2 ULBP2 ULK4 UMAD1 UMPS UNC13D UNC50 UPF3A UPK3B UQCC5 UQCC6 URI1 UROD USE1 USF3 USP12 USP35 USP39 USP4 USP49 USP53 UST UTP25 UTRN UVSSA VAC14 VAMP4 VARS2 VASH1 VEGFB VIM VMO1 VNN1 VNN2 VPS16 VPS28 VPS53 VPS9D1 VRK3 VSIG10 VSTM1 VWA8 WASHC3 WDFY1 WDHD1 WDR18 WDR25 WDR41 WDR6 WDR89 WDR91 WDSUB1 WHRN WIPI1 WRAP73 XCR1 XRRA1 XYLT1 YBEY YEATS4 YIPF5 YJU2B YPEL4 YTHDC2 YWHAQ ZACN ZBTB43 ZC2HC1A ZC3H12D ZCCHC14 ZDHHC13 ZDHHC20 ZDHHC24 ZFAND2A ZFHX3 ZFP1 ZFP36L1 ZFYVE28 ZGRF1 ZMYND15 ZNF100 ZNF107 ZNF133 ZNF143 ZNF155 ZNF17 ZNF175 ZNF197 ZNF200 ZNF211 ZNF230 ZNF266 ZNF276 ZNF302 ZNF318 ZNF320 ZNF333 ZNF354B ZNF365 ZNF366 ZNF419 ZNF429 ZNF431 ZNF438 ZNF473 ZNF480 ZNF493 ZNF506 ZNF514 ZNF516 ZNF532 ZNF547 ZNF550 ZNF559 ZNF561 ZNF562 ZNF586 ZNF587 ZNF589 ZNF600 ZNF605 ZNF614 ZNF623 ZNF677 ZNF708 ZNF718 ZNF721 ZNF738 ZNF772 ZNF780A ZNF782 ZNF785 ZNF79 ZNF804A ZNF83 ZNF846 ZNF879 ZNG1A ZNRF2 ZP3 ZSCAN18 ZSCAN25 ZSCAN5A ZSCAN9 ZSWIM7 ZZEF1

Column: mmc2.xlsx-S2A-Unnamed_4
Genes (2186): A4GALT AAK1 ABCA6 ABCA7 ABCB5 ABCB8 ABCC3 ABCC5 ABCF1 ABCG2 ABHD11 ABHD12 ABHD17C ABHD18 ABHD4 ABHD6 ABLIM1 ABLIM3 ABRACL ABTB2 ACAD11 ACAD9 ACADM ACADS ACADVL ACAP1 ACCS ACOD1 ACP2 ACSL5 ACSS1 ACTA2 ACTMAP ACTR6 ACTR8 ACYP2 ADA ADAD2 ADAM17 ADAMDEC1 ADAMTS14 ADARB1 ADAT1 ADCK2 ADCY3 ADCY9 ADGRB1 ADGRE1 ADH5 ADK ADORA2B ADPRM ADRA2A ADRB2 ADSS2 AFDN AFG2B AFG3L2 AGA AGAP3 AGAP4 AGAP5 AGAP9 AGO2 AGPAT4 AGTRAP AHRR AIFM2 AIMP1 AK1 AK8 AKAP1 AKAP10 AKAP13 AKR1C1 AKR1C2 AKR1C3 ALDH3A2 ALDH9A1 ALG6 ALOX15B ALS2 AMD1 AMDHD2 AMIGO2 AMZ1 ANAPC13 ANGPTL6 ANKLE1 ANKLE2 ANKRD10 ANKRD42 ANO5 ANPEP ANTXR2 ANXA2 ANXA2R ANXA4 ANXA5 ANXA6 AOAH AP1S3 AP3B1 AP3M1 AP3M2 AP4E1 AP4M1 APIP APMAP APOBEC3A APOBEC3B APOC1 APOE APOL4 APPL2 APRT AQP3 ARAP2 ARB2A ARCN1 AREG ARFIP1 ARHGAP21 ARHGAP24 ARHGAP25 ARHGEF10L ARHGEF17 ARHGEF26 ARHGEF3 ARHGEF40 ARL14EP ARL15 ARL16 ARL17A ARL17B ARL4A ARL4C ARL5B ARL6IP1 ARMC10 ARNT2 ARPIN-AP3S2 ARRDC1 ARSB ARVCF AS3MT ASAP2 ASCC3 ASGR2 ASNSD1 ASPH ASPHD2 ASRGL1 ATF5 ATIC ATP1B1 ATP5IF1 ATP5MC2 ATP5MC3 ATP5MJ ATP6V0C ATP6V0D1 ATP6V0D2 ATP6V1A ATP6V1E2 ATP6V1F ATP6V1G1 ATP8B2 ATP8B4 ATP9B AXL B3GALNT2 B3GNT2 B3GNT7 B4GALT4 B4GALT5 B4GALT7 BAALC BABAM2 BAIAP2 BAIAP2L1 BAK1 BANP BARD1 BATF BAZ2B BBS10 BBS2 BBS7 BCAR3 BET1L BIN1 BKGD BLM BLOC1S2 BLTP3A BMAL2 BMF BMP1 BNIP1 BNIP5 BOLA2B BORCS7 BPGM BPI BRAT1 BRD3OS BRIP1 BRK1 BRPF1 BTN2A1 BTN2A2 BTN3A2 C12orf43 C19orf12 C19orf47 C1QTNF1 C1orf122 C1orf216 C22orf42 C2CD4B C3AR1 C3orf62 C4orf33 C4orf36 C4orf46 C5orf58 C6orf120 C8orf82 C9orf72 CA12 CA2 CAB39L CALM1 CALR CAMK1G CAMKK1 CANT1 CAPG CAPN15 CAPNS2 CARD19 CARD8 CARD9 CASP1 CASP3 CASP7 CASP9 CAST CAT CATSPER2 CATSPERG CBLB CBLN3 CBR1 CBR3 CBX6 CC2D1B CCDC127 CCDC134 CCDC149 CCDC157 CCDC163 CCDC25 CCDC47 CCDC50 CCDC57 CCDC66 CCDC69 CCDC82 CCDC9 CCDC92 CCL15 CCL18 CCL20 CCL23 CCL3 CCL3L1 CCL3L3 CCL4 CCNA1 CCNB1IP1 CCR1 CCSAP CCT5 CCZ1 CD101 CD109 CD151 CD22 CD226 CD244 CD2AP CD300C CD300LD CD36 CD52 CD55 CD59 CD80 CD81 CD83 CD9 CDA CDC16 CDC25B CDC42BPB CDC42EP1 CDC42EP3 CDC42SE1 CDCA4 CDK10 CDK18 CDKN2AIP CDKN3 CDR2 CDS2 CDYL2 CEACAM3 CEMP1 CENPC CENPU CENPW CEP128 CEP164 CEP170B CEP19 CEP192 CERK CERS4 CERS6 CES1 CFAP410 CFAP46 CFAP70 CFB CFL2 CFLAR CHAF1A CHCHD2 CHCHD7 CHD1L CHEK1 CHI3L1 CHID1 CHLSN CHMP1B CHN2 CHPT1 CHRAC1 CHRNA5 CHRNB1 CHRNE CHSY1 CHTF18 CHURC1 CIAO2A CIAO3 CIB1 CIDEB CINP CISD2 CITED2 CIZ1 CLCN6 CLCN7 CLDN15 CLDN23 CLEC12A CLEC12B CLEC1B CLEC2B CLEC4D CLEC4F CLINT1 CLN8 CLP1 CMKLR1 CMTM3 CMTM7 CNDP2 CNIH4 CNN2 CNNM4 CNOT12 COA6 COBLL1 COG6 COG8 COL24A1 COL4A2 COPG2 COQ4 COQ6 CORO2A COX11 COX6C COXFA4L3 CPLX3 CPNE1 CPOX CPSF1 CPSF2 CPT1B CRADD CRAT CREB5 CREG1 CRELD1 CRELD2 CRIM1 CRISPLD2 CRYZ CSGALNACT2 CSTA CTBS CTDNEP1 CTDSPL2 CTNNAL1 CTSB CTSC CTSH CTSK CTSL CTSW CUL4A CUL7 CUL9 CWC22 CXCL16 CYB5A CYB5D2 CYB5R2 CYB5R3 CYBA CYBC1 CYBRD1 CYFIP1 CYP19A1 CYP21A2 CYP27A1 CYP2S1 CYP4F11 CYP4F3 CYP7B1 CYTH3 D2HGDH DAP DAPK1 DARS1 DBF4B DCBLD1 DCLRE1B DCSTAMP DCTD DCTN5 DCXR DDB2 DDHD1 DDI2 DDIT4L DDO DDOST DDT DDX11 DDX18 DDX20 DDX41 DDX43 DDX52 DDX54 DDX59 DDX60L DEFB1 DEGS1 DENND1B DENND2D DENND4C DENND6B DEXI DGKE DGKG DGKQ DGLUCY DHCR7 DHFR2 DHPS DHRS4 DHRS7 DHX32 DIP2A DIPK1A DLC1 DLG5 DLL1 DMAC2L DMPK DMWD DMXL1 DMXL2 DNAAF1 DNAH17 DNAJB2 DNAJC15 DNAJC24 DNAJC3 DNAJC4 DNAJC5B DNAJC6 DNAJC8 DNASE2 DNHD1 DNLZ DNMBP DNPH1 DNTTIP1 DOCK10 DOCK6 DOCK7 DOLK DOP1A DOP1B DORIP1 DOT1L DPEP2 DPP7 DPP8 DRAM2 DRC9 DSE DSP DTD2 DTNA DTNB DTX2 DTX4 DTYMK DUS2 DUSP14 DUSP16 DUSP18 DYNC1I2 DYNC1LI1 DYSF ECE1 ECHDC2 ECHDC3 EDEM1 EEA1 EEF1AKMT3 EEIG1 EEIG2 EGLN1 EHF EID3 EIF1B EIF2B2 EIF3M EIF4A3 EIF4EBP1 EIF4EBP2 EIF6 ELF2 ELP3 EMB EML4 ENDOD1 ENGASE ENO1 ENOSF1 ENPP2 ENPP4 ENTR1 EOGT EPHX1 EPS15 ERAP1 ERAP2 EREG ERGIC3 ERLIN2 ERO1B ERRFI1 ERV3-1 ESD ESPNL ESS2 ETFA ETV3 ETV3L ETV5 EVC EVI2A EXOC2 EXOC3 EXOSC6 EXOSC9 EXT2 EYA3 F10 F11R F13A1 FAAH FADS1 FADS2 FAM110A FAM111A FAM124A FAM20C FAM222B FAM234B FAM47E FAM89A FAN1 FANCA FARP2 FARSA FASTKD1 FASTKD4 FBXO28 FBXO31 FBXO34 FBXO39 FBXW10 FCER2 FCGR2C FCHO2 FCN1 FDFT1 FDX1 FEM1B FEM1C FERRY3 FGD6 FGF2 FHAD1 FHL3 FIG4 FIGNL1 FILIP1L FIRRM FKBP2 FKBP4 FKBPL FLCN FLNB FLRT2 FLT1 FLT3LG FMNL2 FMO4 FNBP1 FOLR3 FOXD4 FOXD4L1 FOXJ2 FOXRED1 FPGS FPGT FPR1 FPR2 FRA10AC1 FRG1 FRMD3 FRMD4A FRMD4B FRMD8 FRRS1 FRY FSD1L FTO FUCA1 FYB1 G0S2 GAA GADD45A GAL3ST2 GALC GALE GALNS GAREM1 GAS2L3 GATB GBP3 GCC2 GCLC GCNT2 GCNT4 GDAP1 GDPD5 GEN1 GFPT1 GGCT GGH GGPS1 GGT1 GGT5 GHITM GIGYF2 GIMAP1 GJA3 GJB2 GLB1L GLMP GLO1 GLRX GLUL GM2A GMPR GNA12 GNAQ GNG11 GNG2 GNPTAB GOLIM4 GOLM1 GOLPH3L GORAB GOT2 GP1BA GPAT4 GPATCH2L GPHRB GPN3 GPR157 GPR161 GPR17 GPR180 GPR68 GPR84 GPRC5C GPX1 GPX3 GPX4 GRAMD1A GRAMD1B GRAMD2B GRAP GRB10 GRHPR GRIN3A GRPEL2 GRTP1 GSDMD GSE1 GSKIP GSTM1 GSTM2 GSTM3 GSTM4 GSTO1 GSTT1 GTF2A1 GTF2A2 GTF2H2 GTF2H5 GTPBP1 GTPBP10 GUCY1A1 GYPC H1-0 H3C6 H4C3 H6PD HACD1 HACD4 HACL2 HAPLN3 HAUS4 HAVCR1 HCAR2 HCST HDDC2 HDGFL2 HDGFL3 HDHD2 HEATR3 HEATR5A HEATR6 HEBP1 HEBP2 HECA HECW2 HELB HELQ HES4 HEXD HGSNAT HHLA2 HIBADH HIBCH HIGD2A HINFP HINT3 HIP1 HK2 HLA-A HLA-B HLA-C HLA-DOB HLA-DPB1 HLA-DQA1 HLA-DQA2 HLA-DQB1 HLA-DQB2 HLA-DRA HLA-DRB1 HLA-DRB5 HLA-F HM13 HMGB1 HMGXB3 HOMER2 HORMAD1 HOXB2 HPD HPN HPS3 HPSE HRH1 HS3ST3A1 HS3ST3B1 HS6ST1 HSBP1L1 HSD17B11 HSD17B12 HSD17B4 HSD17B7 HSDL1 HSF2 HSPBAP1 HTATIP2 HTRA3 HYCC1 ICMT IDH2 IDNK IDO2 IER3 IFFO1 IFI27L2 IFI30 IFIT1B IFITM10 IFNB1 IFNGR1 IFT122 IFT27 IFT46 IFT57 IFT88 IGF1R IGFLR1 IGHMBP2 IKBKE IL16 IL1RN IL36B IL36G IL36RN IL6R IL7 IL7R IMP3 IMPA1 IMPA2 INAFM1 ING2 ING5 INSIG1 INTS1 INTS10 IPCEF1 IPO5 IQCB1 IQSEC1 IRAK2 IRF2 IRF2BPL IRF4 IRF5 IRGM ISCA1 ISCU ITGA1 ITGA4 ITGA6 ITGAE ITGAM ITGB3 ITGB7 ITGB8 ITIH1 ITIH3 ITSN1 IVD IVNS1ABP JKAMP JRK JUP KANSL1 KAT8 KCNAB3 KCNE1 KCNE3 KCNJ11 KCNK13 KCNK5 KCNN4 KCTD20 KCTD21 KCTD7 KDELR2 KDM4C KDSR KIAA0513 KIAA0930 KIF1B KIF23 KIF3B KIR2DL4 KIR3DL2 KLF5 KLF9 KLHL12 KLHL17 KLHL18 KLRD1 KMO KNSTRN KPNA2 KPNA5 KRABD5 KREMEN1 KRT10 KYAT3 L1TD1 L2HGDH L3HYPDH L3MBTL3 LAIR2 LAMA5 LAMB3 LAMC1 LAMP1 LAMP3 LCAT LCMT1 LDHA LDHAL6B LDLRAD3 LEPR LEPROT LEPROTL1 LGALS2 LGALS4 LHPP LIAS LIG1 LILRA1 LILRA2 LILRA3 LILRA4 LILRA6 LILRB1 LILRB2 LILRB3 LILRB4 LILRB5 LIMK1 LIMS2 LIN7A LIPA LIPN LITAF LLGL1 LLGL2 LMAN1 LMAN1L LMLN LMNB2 LMTK1 LMTK2 LNX1 LPAR1 LPAR2 LPIN1 LPIN2 LPL LPP LRIG1 LRMDA LRP12 LRP8 LRR1 LRRC28 LRRC37A LRRC37A2 LRRC57 LRRC75B LRRFIP2 LRRK2 LSG1 LSM2 LSM3 LSM6 LSP1 LTA4H LTBP2 LTBR LXN LY6G5C LY6G6D LY6K LY86 LY96 LYAR LYRM4 LYST LYZ LZTR1 LZTS2 MACROH2A1 MAD1L1 MAEA MAF1 MAGOHB MAN1B1 MAN2A1 MAN2C1 MANEA MAP1LC3B MAP1S MAP2K2 MAP2K4 MAP2K5 MAP3K1 MAP3K10 MAP3K13 MAP3K2 MAP3K20 MAP3K21 MAP3K4 MAP3K5 MAP3K7CL MAP4K5 MAPKAP1 MAPKAPK3 MAPRE2 MARCO MARK3 MAS1 MASTL MATK MB21D2 MBD2 MBIP MBNL1 MBP MCM10 MCM3AP MCOLN2 MDGA1 MDH2 ME3 MED11 MED15 MED22 MED27 MEF2C MEI1 MELTF MEP1A METAP2 METTL18 METTL22 METTL23 METTL26 MFAP5 MFHAS1 MFN1 MFN2 MFSD1 MFSD11 MFSD6 MFSD6L MGAT1 MGLL MGME1 MGST1 MICAL1 MICALL2 MICB MIIP MINPP1 MKNK2 MKRN1 MKRN2 MLF2 MLH3 MLLT11 MLX MLYCD MMP1 MMP17 MMP24OS MMP7 MMP9 MMUT MN1 MOB3B MOCS2 MPEG1 MPHOSPH10 MPHOSPH6 MPHOSPH9 MPST MPV17L2 MPZL1 MRC1 MRC2 MRE11 MRFAP1L1 MRI1 MRNIP MROH6 MRPL18 MRPL21 MRPL28 MRPL4 MRPL41 MRPL42 MRPL44 MRPL48 MRPL51 MRPL53 MRPL54 MRPS16 MRPS33 MRPS7 MRS2 MRTFA MS4A1 MS4A12 MS4A14 MS4A5 MS4A6A MS4A7 MSC MSR1 MTF2 MTHFD1 MTHFD2 MTHFS MTHFSD MTIF2 MTIF3 MTRF1 MUC20 MUL1 MVB12A MXRA7 MYDGF MYEOV MYH11 MYH3 MYL5 MYO15B MYO1C MYO1E MYO1G MYO5A MYOM2 MYOZ3 MZT2A N4BP3 NAA16 NAA20 NAA60 NAAA NABP1 NAGK NAGLU NAPG NAPRT NARF NAT1 NATD1 NBPF12 NBPF8 NCAPD2 NCF2 NCF4 NCR3LG1 NCS1 NDST1 NDUFA12 NDUFA8 NDUFAF1 NDUFAF5 NDUFB1 NDUFB6 NDUFS5 NDUFS8 NECAP1 NECAP2 NECTIN2 NEDD1 NELFCD NEMP2 NEU4 NFAM1 NFE2L3 NFIL3 NFU1 NFXL1 NIBAN1 NID1 NINJ1 NIPAL4 NIPSNAP3A NKG7 NKX3-1 NLRC4 NLRP1 NLRP2 NMB NME4 NME7 NME8 NMNAT1 NMRAL1 NMRK1 NMT2 NOC3L NOL3 NOP10 NOP56 NOTCH3 NPHP3 NPIPB7 NPL NPLOC4 NPM1 NPM3 NPPA NPRL3 NQO1 NQO2 NR4A3 NRBF2 NRG1 NRP1 NSA2 NSF NSL1 NSMCE2 NSUN2 NSUN4 NSUN6 NT5C3B NT5DC2 NTNG2 NTPCR NTSR1 NUCB1 NUCB2 NUDT16 NUDT2 NUP188 NUP42 NUP43 NUP50 NUP58 NUPR1 NUS1 NUTM2D NVL NXPE3 OAT OCEL1 OLR1 OMA1 OPN3 OPTN OR9A4 OSBPL11 OSBPL5 OSBPL8 OSCAR OSGIN1 OTUD1 OXLD1 OXR1 P2RX1 P2RX4 P2RY1 P2RY11 P2RY2 P4HA1 PACC1 PADI4 PAFAH1B3 PAM PANK3 PANX1 PANX2 PAPSS2 PARK7 PARP15 PARP8 PARVB PASK PAX8 PAXIP1 PBX3 PCBD2 PCCA PCGF3 PCID2 PCMTD1 PCNX4 PCOLCE2 PCSK6 PCTP PDCD1 PDCD1LG2 PDCD5 PDE4DIP PDGFA PDGFB PDGFC PDIA3 PDK1 PDPK1 PDSS1 PEAK3 PELI3 PER3 PEX5 PEX6 PEX7 PFAS PFKFB3 PGAP1 PGD PGGHG PGLS PGM2 PGM3 PHACTR2 PHACTR4 PHC1 PHF11 PHF20L1 PHGDH PHLDB3 PI3 PIAS2 PICK1 PIGB PIGL PIGN PIGP PIGV PIK3CB PIK3R1 PILRA PILRB PIM1 PINLYP PIP4K2B PISD PITHD1 PITPNA PKD2L1 PKIB PLA2G4C PLA2G7 PLAAT3 PLAC8 PLB1 PLBD1 PLCB1 PLCB3 PLCL2 PLD1 PLD3 PLEC PLEKHG3 PLEKHG6 PLEKHS1 PLGLB1 PLGLB2 PLGRKT PLK2 PLPP1 PLPP3 PLPP6 PLTP PLXNA1 PLXND1 PMEPA1 PMS2 PNKD PNKP PNLDC1 PNMA1 PNP PNPLA8 POLI POLR1A POLR1H POLR2C POLR2J2 POLR2L POLR3H POMC POMGNT2 POMZP3 POP4 POU6F1 PPA1 PPA2 PPCDC PPDPF PPIL3 PPM1K PPP1R16A PPP1R17 PPP1R3B PPP2R1A PPP2R2A PPP2R2D PPP2R3C PPP3CC PPP3R1 PPP4R4 PPT1 PRAM1 PRC1 PRCP PRDM1 PRDX2 PRDX5 PRKAG3 PRKAR1B PRKCI PRKD2 PRKD3 PRKRA PRMT2 PRMT6 PRMT7 PROCR PROK2 PROZ PRPF3 PRPF8 PRR16 PRR33 PRR4 PRR5 PRRC2C PSKH1 PSMB7 PSMB9 PSMF1 PSMG4 PTEN PTGDR PTGER4 PTGR1 PTGR3 PTGS1 PTPDC1 PTPMT1 PTPRJ PTPRM PUM2 PXDC1 PYCR2 PYGB PYROXD1 PYROXD2 QDPR QPCT QSER1 RAB27A RAB29 RAB31 RAB38 RAB3IP RABIF RABL2B RAC1 RACK1 RAD51AP1 RAD51C RAI14 RALA RALGDS RAPGEF2 RAPGEF3 RAPSN RASGEF1B RASSF5 RBAK RBBP8 RBM11 RBM28 RBM38 RBMS2 RBP7 RBPJ RCAN3 RCBTB1 RCBTB2 RCN3 RCOR1 RCSD1 RCVRN RDH13 RDX RECQL5 REEP4 REEP5 RELL1 RESF1 REST RETN RETREG1 RETSAT REXO2 RFC1 RFLNB RFTN1 RFWD3 RGL2 RGPD8 RGS1 RGS3 RHOBTB2 RHOC RHOU RILPL2 RIMKLB RIN1 RIOK2 RIOX1 RIPOR3 RMC1 RNASE2 RNASEH1 RNASEH2B RNASET2 RNF122 RNF141 RNF144B RNF166 RNF2 RNPEP ROGDI RPL19 RPL21 RPL22L1 RPL34 RPL8 RPL9 RPP14 RPP30 RPP38 RPRD1B RPS18 RPS19BP1 RPS26 RPS6KA2 RPS9 RPTOR RPUSD3 RRM2B RRP1B RRP7A RSPH9 RSRC1 RTCA RTL6 RUBCNL RUFY1 RUSC2 RWDD3 RYBP S100A13 S100P S1PR3 SACK1G SACM1L SAMTOR SARAF SARS2 SASH1 SCAMP1 SCARB1 SCARB2 SCFD1 SCG5 SCIN SCLY SCN1B SCO1 SCO2 SCP2 SCRN1 SDC2 SDC4 SDCBP2 SDHC SDS SEC11A SEL1L3 SEMA3C SEMA4A SEMA4D SEMA6B SERBP1 SERINC2 SERINC5 SERP1 SERPINA1 SERPINA10 SERPINA9 SERPINB1 SERPINB10 SERPINB6 SERPINB9 SERPINE1 SERPINE2 SETD3 SETD5 SETD9 SETX SF3B5 SFMBT1 SFR1 SGF29 SGMS1 SGPP1 SGSH SH3BP1 SH3BP2 SH3BP4 SH3BP5 SH3PXD2B SHFL SHMT1 SHTN1 SIDT2 SIGLEC10 SIGLEC14 SIGLEC7 SIGLEC9 SIK1 SIPA1L2 SIRAL2 SIRPA SIRPB1 SIRPB2 SKAP2 SKIC2 SKIC3 SLA SLAMF8 SLAMF9 SLC10A1 SLC11A1 SLC12A7 SLC12A8 SLC15A4 SLC16A1 SLC17A5 SLC18B1 SLC19A2 SLC1A3 SLC1A5 SLC22A16 SLC22A5 SLC25A10 SLC25A13 SLC25A16 SLC25A19 SLC25A24 SLC25A27 SLC25A29 SLC25A34 SLC25A37 SLC2A14 SLC2A3 SLC2A9 SLC30A4 SLC30A5 SLC31A2 SLC35A5 SLC35E2B SLC35E4 SLC35F5 SLC36A1 SLC37A1 SLC38A10 SLC39A10 SLC39A11 SLC39A4 SLC39A8 SLC40A1 SLC41A1 SLC41A2 SLC41A3 SLC43A1 SLC43A2 SLC44A1 SLC44A2 SLC45A4 SLC48A1 SLC49A4 SLC4A7 SLC4A8 SLC52A2 SLC5A3 SLC67A1 SLC8A1 SLC8B1 SLC9A9 SLC9D1 SLFN5 SMAD1 SMAD7 SMAP1 SMARCA2 SMARCB1 SMC6 SMCO4 SMDT1 SMG6 SMG9 SMIM3 SMIM5 SMN2 SMOX SMPD2 SMTNL1 SMYD2 SNAPC1 SNAPC3 SNAPIN SNRNP200 SNTB1 SNX11 SNX15 SNX16 SNX19 SNX22 SNX32 SORBS3 SOWAHC SP140L SPATA1 SPATA13 SPATA20 SPCS3 SPDYA SPINK1 SPMIP3 SPP1 SPR SPRED1 SPRYD4 SPSB1 SPSB2 SPTBN5 SPTLC2 SQOR SRD5A1 SRD5A3 SRGAP1 SRGAP3 SRP54 SRP72 SRRD SRSF1 SRSF8 SRXN1 SSBP3 SSTR2 ST3GAL1 ST3GAL2 ST3GAL3 ST3GAL5 ST3GAL6 ST6GALNAC2 ST6GALNAC4 ST6GALNAC6 STAG3 STAM STAMBP STAP1 STARD10 STARD3NL STBD1 STEAP4 STIMATE STK10 STK17B STOML1 STOX2 STRBP STX18 STX2 STX3 STYXL1 SUCLG2 SUCO SUMF2 SUPT20H SUSD1 SVIL SWI5 SYNE3 SYNJ2 SYNPO2 SYT1 SYTL3 TACC3 TAF1A TAF1C TAF4B TAFA2 TAGLN TALDO1 TANC2 TAP2 TAPBP TARM1 TATDN3 TAX1BP3 TBC1D12 TBC1D2 TBC1D22A TBC1D24 TBC1D3 TBC1D30 TBC1D3F TBC1D8 TBCA TBCD TBCEL TBKBP1 TBX19 TCAF1 TDP2 TDRD3 TDRD6 TEC TEKT1 TENT4A TEP1 TES TESK2 TFAM TFIP11 TFPI TFPI2 TGFA TGFBR1 TGM2 THAP3 THBS1 THBS3 THOC7 THUMPD3 TIA1 TIAM1 TIFAB TIGD6 TIMM10 TIMM10B TIMMDC1 TIPRL TIRAP TKFC TLCD1 TLE3 TLE5 TLK2 TLR1 TM2D3 TMBIM4 TMCC3 TMCO4 TMED8 TMEM106A TMEM116 TMEM128 TMEM140 TMEM144 TMEM14C TMEM158 TMEM161A TMEM163 TMEM170A TMEM170B TMEM176A TMEM176B TMEM18 TMEM209 TMEM217 TMEM220 TMEM221 TMEM229B TMEM263 TMEM33 TMEM35B TMEM38B TMEM41A TMEM41B TMEM44 TMEM50A TMEM51 TMEM59 TMEM70 TMEM71 TMEM80 TMEM9 TMOD1 TMT1B TMTC1 TNC TNFAIP6 TNFRSF10A TNFRSF25 TNFSF12 TNFSF8 TNNT1 TNPO2 TOMM34 TOMM40L TOMM7 TOP1MT TOP3A TOR1A TOR1AIP1 TOR1B TOR4A TP53INP1 TPCN2 TPM1 TPM4 TPMT TPP2 TPRG1L TPSAB1 TPSB2 TRAF2 TRAF4 TRAK1 TRAPPC4 TREM1 TREML4 TREX1 TRIB3 TRIM37 TRIM47 TRIM5 TRIM66 TRIP6 TRIQK TRMT10B TRMT112 TRMU TRNP1 TRNT1 TRPM2 TRPM4 TRPS1 TSC22D1 TSFM TSHZ1 TSLIG1 TSNARE1 TSPAN14 TSPAN33 TSPYL5 TSSK4 TSTD1 TTC12 TTC19 TTC21B TTC31 TTC32 TTC38 TTC39B TTC4 TTC7B TTC9C TTF2 TTI2 TTLL12 TTLL4 TTYH2 TUBA1A TUBB2A TUBB2B TUBE1 TUBGCP6 TUFM TULP2 TXK TXNDC2 TXNDC5 TXNL4B TYW1B TYW2 TYW5 U2AF1L4 UAP1L1 UBA2 UBA6 UBA7 UBASH3B UBE2D3 UBE2E2 UBE2F UBE2O UBE3B UBFD1 UBQLN4 UBTD2 UBXN6 UCP2 UEVLD UFSP2 UGGT2 ULBP2 ULK4 UMPS UNC13D UNC50 UPF3A UPK3B UQCC5 UQCC6 URI1 UROD USE1 USF3 USP12 USP35 USP39 USP4 USP49 USP53 UST UTP25 UTRN UVSSA VAC14 VAMP4 VARS2 VASH1 VEGFB VIM VMO1 VNN1 VNN2 VPS16 VPS28 VPS53 VPS9D1 VRK3 VSIG10 VSTM1 VWA8 WASHC2A WASHC3 WDFY1 WDHD1 WDR18 WDR25 WDR41 WDR6 WDR89 WDR91 WDSUB1 WHRN WIPI1 WRAP73 XCR1 XRRA1 XYLT1 YBEY YEATS4 YIPF5 YJU2B YPEL4 YTHDC2 YWHAQ ZACN ZBTB43 ZC2HC1A ZC3H12D ZCCHC14 ZDHHC13 ZDHHC20 ZDHHC24 ZFAND2A ZFHX3 ZFP1 ZFP36L1 ZFYVE28 ZGRF1 ZMYND15 ZNF100 ZNF107 ZNF117 ZNF133 ZNF143 ZNF155 ZNF17 ZNF175 ZNF197 ZNF200 ZNF211 ZNF230 ZNF266 ZNF276 ZNF302 ZNF318 ZNF320 ZNF333 ZNF354B ZNF365 ZNF366 ZNF419 ZNF429 ZNF431 ZNF438 ZNF473 ZNF480 ZNF493 ZNF506 ZNF514 ZNF516 ZNF532 ZNF547 ZNF550 ZNF559 ZNF561 ZNF562 ZNF586 ZNF587 ZNF589 ZNF600 ZNF605 ZNF614 ZNF623 ZNF677 ZNF708 ZNF718 ZNF721 ZNF738 ZNF772 ZNF780A ZNF782 ZNF785 ZNF79 ZNF804A ZNF83 ZNF846 ZNF879 ZNG1A ZNRF2 ZP3 ZSCAN18 ZSCAN25 ZSCAN5A ZSCAN9 ZSWIM7 ZZEF1
